Paper: PMC4233077
Gene lists read by software from the paper's tables and supplementary files (Rummagene). Names were converted to human gene symbols, whatever the organism studied; row order is not kept.

Column: 12864_2013_Article_6650.nxml--Gene_symbol
Caption: CCRL2, CD1D, CD14, CD19, CR2, CXCR7, IL13RA1, IL27RA, IL6R, IL7R, TLR2, TLR4, TNFRSF1, TNFRSF1B, TRAF**5**  Comparison of microarray and quantitative PCR (qPCR) results for selected transcripts, encoding immune receptorsCCR1CD14TLR2TLR4TREM1
Genes (5): TLR4 CCR1 TREM1 CD14 TLR2

Column: 12864_2013_Article_6650.nxml--Unnamed_4
Genes (5): CD1D CD14 GNG10 CASP1 A2M
